Paper: PMC10825148
Source: Rummagene, which extracts columns of genes from supplementary tables. Genes are given as human symbols even where the study used another organism, and not in the table's order.

Column: 41598_2024_52789_MOESM1_ESM.pdf-0-Unnamed_0
Genes (41): AKT1 AKT2 AKT3 APC BAD BAX BCL2 BCL2L1 BID CASP10 CASP3 CASP7 CASP8 CASP9 EGFR ENDOG FAS FASLG JAK1 JAK2 JAK3 JUN MAP2K1 MAP2K2 MAP2K4 MAP3K1 MAPK1 MAPK3 MAPK8 MAPK9 MTOR MYD88 PIK3CA PIK3CB PIK3R1 PIK3R2 PTEN SMAD2 SMAD3 SOCS2 SOCS3

Column: 41598_2024_52789_MOESM1_ESM.pdf-2-Genes
Genes (28): ARIH1 CAMSAP2 CLTCL1 COMMD8 ELOVL5 ERGIC2 FAIM FBXL12 FOXRED1 GALNT2 GCAT MPG MRPL54 MTFR2 MTUS1 MYO3B NCOR2 NFIC NOP53 NUDT16L1 RAD54B RNF31 RWDD4 SEL1L SH3GLB1 UNC119B ZBTB7B ZNF281

Column: 41598_2024_52789_MOESM1_ESM.pdf-3-CMTR1
Genes (28): AIRIM ARHGEF2 BLOC1S6 COMT DCTN6 DDX28 EEF1E1 ETNK1 GOLT1B KRT9 MAP2K1 MGST3 MPDU1 MRPS11 MT-ND5 NDRG2 NFATC2IP NT5E PIGS RLIG1 RNGTT RP2 SACK1F SNRPC STK3 SYNJ2BP TSR3 VKORC1L1

Column: 41598_2024_52789_MOESM1_ESM.pdf-4-HAGH
Genes (29): ATF6B CDIPT CRTC2 CTSC DPM3 EIPR1 ENO3 FOXK2 FUCA2 FYN ITIH3 KRAS KRT14 KRT5 KYAT3 MRPL20 MRPS18C NIPSNAP2 NT5DC3 PABIR2 PLG PPAN PPP2R5C RPS29 SMIM20 TAPBP TEX264 USP48 WDTC1

Column: 41598_2024_52789_MOESM1_ESM.pdf-5-GDF15
Genes (13): APOE COG4 ELL GALNS KATNB1 MDK NDUFC2 RPL29 SGPP1 STIM1 STOM UBXN6 ZFAND2B
